Gene lists read by software from the paper's tables and supplementary files (Rummagene). Names were converted to human gene symbols, whatever the organism studied; row order is not kept.

Genes (9): ERN1, EIF2AK3, ATF6, LMNA, DDIT3, ATF4, HSPA5, XBP1, GAPDH
Column: mmc3.xlsx-qP_primer-Gene

Paper: PMC13669909
